Paper: PMC9355597 (part 2 of 4)
Source: Rummagene, which extracts columns of genes from supplementary tables. Genes are given as human symbols even where the study used another organism, and not in the table's order.

Column: DataSheet_4.csv--3p12_1
Genes (142): ABHD10, ABI3BP, ADGRG7, ADPRH, ALCAM, ARHGAP31, ARL13B, ARL6, ATG3, ATP6V1A, B4GALT4, BBX, BOC, BTLA, C3orf38, C3orf52, CADM2, CBLB, CCDC191, CCDC54, CCDC80, CD200, CD200R1, CD200R1L, CD47, CD80, CD96, CEP97, CFAP44, CFAP91, CGGBP1, CHMP2B, CIP2A, CLDND1, CMSS1, CNTN3, COL8A1, COX17, CPOX, CRYBG3, DCBLD2, DHFR2, DPPA2, DPPA4, DRD3, DZIP3, EBLN2, EPHA3, EPHA6, FILIP1L, FRG2C, FSTL1, GABRR3, GAP43, GBE1, GCSAM, GPR15, GPR156, GRAMD1C, GSK3B, GTF2E1, GTPBP8, GUCA1C, HGD, HHLA2, HTR1F, IFT57, IGSF11, IMPG2, LNP1, LRRC58, LSAMP, MORC1, MYH15, NAA50, NDUFB4, NECTIN3, NFKBIZ, NIT2, NR1I2, NSUN3, NXPE3, OR5AC2, OR5H1, OR5H14, OR5H15, OR5H2, OR5H6, OR5K1, OR5K2, OR5K3, OR5K4, PCNP, PDZRN3, PHLDB2, PLA1A, PLCXD2, POGLUT1, POLQ, POPDC2, POU1F1, PPP4R2, PROS1, QTRT2, RABL3, RETNLB, RIOX2, RMP64, ROBO1, ROBO2, RPL24, SENP7, SIDT1, SLC35A5, SLC9C1, SPICE1, ST3GAL6, STX19, STXBP5L, TAGLN3, TBC1D23, TEX55, TFG, TIGIT, TIMMDC1, TMEM39A, TMEM45A, TMPRSS7, TOMM70, TRAT1, TRMT10C, UPK1B, USF3, VGLL3, ZBED2, ZBTB11, ZBTB20, ZDHHC23, ZNF654, ZNF717, ZNF80, ZPLD1

Column: DataSheet_4.csv--10q25_3
Genes (281): ABCC2, ABLIM1, ABRAXAS2, ACADSB, ACSL5, ACSM6, ACTR1A, ADAM12, ADAM8, ADD3, ADGRA1, ADRA2A, ADRB1, AFAP1L2, ALDH18A1, ANKRD2, ARHGAP19, ARL3, ARMH3, ARMS2, AS3MT, ATE1, ATP5MK, ATRNL1, AVPI1, BAG3, BBIP1, BCCIP, BLNK, BLOC1S2, BNIP3, BORCS7, BTBD16, BTRC, BUB3, C10orf120, C10orf143, C10orf62, C10orf88, C10orf90, C10orf95, CACUL1, CALHM1, CALHM2, CALHM3, CALY, CASP7, CC2D2B, CCDC172, CCDC186, CCNJ, CFAP43, CFAP46, CFAP58, CHST15, CHUK, CLRN3, CNNM1, CNNM2, COL17A1, COX15, CPN1, CPXM2, CRTAC1, CTBP2, CUEDC2, CUTC, CUZD1, CWF19L1, CYP17A1, CYP2C18, CYP2C19, CYP2C8, CYP2C9, CYP2E1, DCLRE1A, DENND10, DHX32, DMBT1, DNMBP, DNTT, DOCK1, DPCD, DPYSL4, DUSP5, DUX4, EBF3, ECHS1, EDRF1, EEF1AKMT2, EIF3A, ELOVL3, EMX2, ENO4, ENTPD1, ENTPD7, ERLIN1, EXOSC1, FAM204A, FAM24A, FAM24B, FAM53B, FANK1, FBXL15, FBXW4, FGF8, FGFR2, FHIP2A, FOXI2, FRAT1, FRAT2, FRG2B, FUOM, GBF1, GFRA1, GLRX3, GOLGA7B, GOT1, GPAM, GPR26, GRK5, GSTO1, GSTO2, HABP2, HELLS, HIF1AN, HMX2, HMX3, HOGA1, HPS1, HPS6, HPSE2, HSPA12A, HTRA1, IKZF5, INA, INPP5A, INPP5F, INSYN2A, ITPRIP, JAKMIP3, KAZALD1, KCNIP2, KCNK18, KNDC1, LBX1, LCOR, LDB1, LHPP, LOXL4, LRRC27, LZTS2, MARVELD1, MCMBP, MGMT, MKI67, MMP21, MMS19, MORN4, MRPL43, MTG1, MXI1, NANOS1, NDUFB8, NEURL1, NFKB2, NHLRC2, NKX1-2, NKX2-3, NKX6-2, NOC3L, NOLC1, NPM3, NPS, NRAP, NSMCE4A, NT5C2, OAT, OGA, OPALIN, PAOX, PAX2, PCGF6, PDCD11, PDCD4, PDLIM1, PDZD7, PDZD8, PGAM1, PI4K2A, PIK3AP1, PITX3, PKD2L1, PLEKHA1, PLEKHS1, PLPP4, PNLIP, PNLIPRP1, PNLIPRP2, PNLIPRP3, POLL, PPP2R2D, PPRC1, PRAP1, PRDX3, PRLHR, PSD, PSTK, PTPRE, PWWP2B, PYROXD2, R3HCC1L, RAB11FIP2, RBM20, RGS10, RPEL1, RPL21, RRP12, SCART1, SCD, SEC23IP, SEC31B, SEMA4G, SFR1, SFRP5, SFXN2, SFXN3, SFXN4, SH3PXD2A, SHOC2, SHTN1, SLC18A2, SLC25A28, SLC68A1, SLF2, SLIT1, SLK, SMC3, SMNDC1, SORBS1, SORCS1, SORCS3, SPMIP5, SPRN, STK32C, STN1, SUFU, SYCE1, TACC2, TAF5, TBC1D12, TCERG1L, TCF7L2, TCTN3, TDRD1, TECTB, TEX36, TIAL1, TLL2, TLX1, TM9SF3, TRIM8, TRUB1, TUBGCP2, UBTD1, UROS, UTF1, VAX1, VENTX, VTI1A, VWA2, WBP1L, WDR11, WNT8B, XPNPEP1, ZDHHC16, ZDHHC6, ZFYVE27, ZNF511, ZNF518A, ZRANB1

Column: DataSheet_4.csv--2q35
Genes (1195): AAK1, AAMP, ABCA12, ABCB11, ABCB6, ABCG5, ABCG8, ABHD1, ABI2, ACADL, ACKR3, ACMSD, ACOXL, ACP1, ACSL3, ACTG2, ACTR1B, ACTR2, ACTR3, ACVR1, ACVR1C, ACVR2A, ACYP2, ADAM17, ADAM23, ADCY3, ADD2, ADGRF3, ADI1, ADRA2B, AFF3, AFTPH, AGAP1, AGBL5, AGFG1, AGPS, AGXT, AKAP19, ALK, ALKAL2, ALLC, ALMS1, ALPG, ALPI, ALPP, ALS2, AMER3, AMMECR1L, ANAPC1, ANKAR, ANKMY1, ANKRD23, ANKRD30BL, ANKRD36, ANKRD36B, ANKRD36C, ANKRD39, ANKRD44, ANKRD53, ANKZF1, ANO7, ANTXR1, ANXA4, AOX1, AP1S3, APLF, APOB, AQP12A, AQP12B, ARHGAP15, ARHGAP25, ARHGEF33, ARHGEF4, ARID5A, ARL4C, ARL5A, ARL6IP6, ARMC9, ARPC2, ASAP2, ASB1, ASB18, ASB3, ASIC4, ASNSD1, ASPRV1, ASTL, ASXL2, ATAD2B, ATF2, ATG16L1, ATG4B, ATG9A, ATIC, ATL2, ATOH8, ATP5MC3, ATP6V1B1, ATP6V1C2, ATP6V1E2, ATRAID, AUP1, B3GALT1, B3GNT2, B3GNT7, BABAM2, BARD1, BAZ2B, BBS5, BCL11A, BCL2L11, BCS1L, BIN1, BIRC6, BMP10, BMPR2, BOK, BOLA3, BOLL, BUB1, BZW1, C1D, C1GALT1C1L, C1QL2, C2orf15, C2orf42, C2orf66, C2orf68, C2orf69, C2orf72, C2orf76, C2orf78, C2orf80, C2orf81, C2orf92, CAB39, CACNB4, CAD, CALCRL, CALM2, CAMKMT, CAPG, CAPN10, CAPN13, CAPN14, CARF, CASP10, CASP8, CATIP, CATSPERT, CAVIN2, CCDC121, CCDC138, CCDC141, CCDC142, CCDC148, CCDC150, CCDC74A, CCDC74B, CCDC85A, CCDC88A, CCDC93, CCL20, CCNT2, CCNYL1, CCT4, CCT7, CD207, CD28, CD302, CD8A, CD8B, CDC42EP3, CDCA7, CDK15, CDK5R2, CDKL4, CEBPZ, CEBPZOS, CENPA, CENPO, CEP68, CERKL, CERS6, CFAP210, CFAP221, CFAP36, CFAP65, CFC1, CFC1B, CFLAR, CGREF1, CHAC2, CHCHD5, CHMP3, CHN1, CHPF, CHRNA1, CHRND, CHRNG, CHST10, CIAO1, CIB4, CIMIP2C, CIMIP5, CIMIP6, CIRSR, CKAP2L, CLASP1, CLEC4F, CLHC1, CLIP4, CLK1, CMKLR2, CMPK2, CNGA3, CNNM3, CNNM4, CNOT11, CNOT9, CNPPD1, CNRIP1, CNTNAP5, COA5, COBLL1, COL3A1, COL4A3, COL4A4, COL5A2, COL6A3, COLEC11, COMMD1, COPS7B, COPS8, COPS9, COQ10B, COX5B, COX7A2L, CPO, CPS1, CPSF3, CRACDL, CREB1, CREG2, CRIM1, CRIPT, CRYBA2, CRYGA, CRYGB, CRYGC, CRYGD, CSRNP3, CTDSP1, CTLA4, CTNNA2, CUL3, CWC22, CXCR1, CXCR2, CXCR4, CYBRD1, CYP1B1, CYP20A1, CYP26B1, CYP27A1, CYP27C1, CYRIA, CYS1, CYTIP, D2HGDH, DAPL1, DARS1, DAW1, DBI, DCAF17, DCDC2C, DCTN1, DDX1, DDX18, DEMA1, DES, DGKD, DGUOK, DHRS9, DHX57, DIS3L2, DLX1, DLX2, DNAAF10, DNAH6, DNAH7, DNAJB2, DNAJC10, DNAJC27, DNAJC5G, DNER, DNMT3A, DNPEP, DOCK10, DOK1, DPP10, DPP4, DPY30, DPYSL5, DQX1, DRC1, DRC11, DTNB, DTYMK, DUSP11, DUSP19, DUSP2, DUSP28, DYNC1I2, DYNC2LI1, DYSF, DYTN, E2F6, ECEL1, ECRG4, EDAR, EEF1B2, EFEMP1, EFHD1, EFR3B, EGR4, EHBP1, EHD3, EIF2AK2, EIF2AK3, EIF2B4, EIF4E2, EIF5B, EIPR1, ELMOD3, EMILIN1, EML4, EML6, EMX1, EN1, EPAS1, EPB41L5, EPC2, EPCAM, EPHA4, ERBB4, ERCC3, ERFE, ERICH2, ERLEC1, ERMN, ESPNL, ETAA1, EVA1A, EVX2, EXOC6B, FABP1, FAHD2A, FAHD2B, FAM110C, FAM117B, FAM124B, FAM161A, FAM168B, FAM171B, FAM178B, FAM228A, FAM228B, FANCL, FAP, FARP2, FARSB, FASTKD1, FASTKD2, FBLN7, FBXO11, FBXO36, FBXO41, FBXO48, FER1L5, FEV, FEZ2, FHL2, FIGLA, FIGN, FKBP1B, FKBP7, FLACC1, FMNL2, FN1, FNDC4, FOSL2, FOXD4L1, FOXI3, FOXN2, FRZB, FSHR, FSIP2, FTCDNL1, FZD5, FZD7, G6PC2, GAD1, GAL3ST2, GALM, GALNT13, GALNT14, GALNT3, GALNT5, GAREM2, GBX2, GCA, GCC2, GCFC2, GCG, GCKR, GDF7, GEMIN6, GEN1, GFPT1, GGCX, GIGYF2, GKN1, GKN2, GLB1L, GLI2, GLS, GMCL1, GMPPA, GNLY, GORASP2, GPAT2, GPATCH11, GPBAR1, GPC1, GPD2, GPN1, GPR148, GPR155, GPR17, GPR35, GPR39, GPR45, GPR55, GPR75, GPR75-ASB3, GRB14, GREB1, GRHL1, GTF2A1L, GTF3C2, GTF3C3, GULP1, GYPC, HAAO, HADHA, HADHB, HAT1, HDAC4, HDLBP, HEATR5B, HECW2, HES6, HIBCH, HJURP, HK2, HNMT, HNRNPA3, HNRNPLL, HOXD1, HOXD10, HOXD11, HOXD12, HOXD13, HOXD3, HOXD4, HOXD8, HOXD9, HPCAL1, HS1BP3, HS6ST1, HSPD1, HSPE1, HSPE1-MOB4, HTR2B, HTRA2, HYCC2, IAH1, ICA1L, ICOS, ID2, IDH1, IFIH1, IFT172, IFT54, IFT70A, IGFBP2, IGFBP5, IHH, IKZF2, IL18R1, IL18RAP, IL1A, IL1B, IL1R1, IL1R2, IL1RN, IL33R, IL36A, IL36B, IL36G, IL36R, IL36RN, IL37, IL38, ILKAP, IMMT, IMP4, ING5, INHA, INHBB, INO80B, INO80D, INPP1, INPP4A, INPP5D, INSIG2, IRS1, ITGA4, ITGA6, ITGAV, ITGB1BP1, ITGB6, ITM2C, ITPRID2, ITPRIPL1, ITSN2, IWS1, KANSL1L, KANSL3, KCMF1, KCNE4, KCNF1, KCNG3, KCNH7, KCNIP3, KCNJ13, KCNJ3, KCNK12, KCNK3, KCNS3, KCTD18, KDM3A, KHK, KIAA2012, KIDINS220, KIF1A, KIF3C, KIF5C, KLF11, KLF7, KLHL23, KLHL29, KLHL30, KLHL41, KRCC1, KRTCAP3, KYNU, LANCL1, LAPTM4A, LBH, LBX2, LCLAT1, LCT, LDAH, LGALSL, LHCGR, LIMS1, LIMS2, LIMS3, LIPT1, LMAN2L, LNPK, LONRF2, LOXL3, LPIN1, LRATD1, LRP1B, LRP2, LRPPRC, LRRFIP1, LRRTM1, LRRTM4, LTBP1, LY75, LY75-CD302, LYG1, LYG2, LYPD1, LYPD6, LYPD6B, M1AP, MAB21L4, MAL, MALL, MAP2, MAP3K19, MAP3K2, MAP3K20, MAP4K3, MAP4K4, MAPRE3, MARCO, MARS2, MAT2A, MATN3, MBD5, MBOAT2, MCEE, MCFD2, MCM6, MDH1, MDH1B, MEIS1, MEMO1, MERTK, METAP1D, METTL21A, METTL5, METTL8, MFF, MFSD2B, MFSD6, MGAT4A, MGAT5, MITD1, MLPH, MMADHC, MOB1A, MOB4, MOGAT1, MOGS, MORN2, MPHOSPH10, MPP4, MPV17, MREG, MROH2A, MRPL19, MRPL30, MRPL33, MRPL35, MRPL44, MRPL53, MRPS5, MRPS9, MSGN1, MSH2, MSH6, MSTN, MTA3, MTERF4, MTHFD2, MTIF2, MTLN, MTX2, MXD1, MYCN, MYL1, MYO1B, MYO3B, MYO7B, MYT1L, MZT2A, MZT2B, NAB1, NABP1, NAGK, NAT8, NBAS, NBEAL1, NCAPH, NCK2, NCKAP1, NCKAP5, NCOA1, NDUFA10, NDUFAF7, NDUFB3, NDUFS1, NEB, NEMP2, NEU2, NEU4, NEURL3, NEUROD1, NFE2L2, NFU1, NGEF, NHEJ1, NIF3L1, NIFK, NLRC4, NMI, NMS, NMUR1, NOL10, NOP58, NOSTRIN, NOTO, NPAS2, NPHP1, NPPC, NR4A2, NRBP1, NRP2, NRXN1, NT5C1B, NT5C1B-RDH14, NTSR2, NUCLEOLIN, NUP35, NXPH2, NYAP2, OBSL1, ODC1, OLA1, OR6B2, OR6B3, ORC2, ORC4, ORMDL1, OSBPL6, OSGEPL1, OSR1, OST4, OTOF, OTOS, OTX1, OXER1, PAIP2B, PAPOLG, PARD3B, PASK, PAX3, PAX8, PCARE, PCBP1, PCGF1, PCYOX1, PDCD1, PDCL3, PDE11A, PDE1A, PDE6D, PDIA6, PDK1, PECR, PELI1, PER2, PEX13, PFN4, PGAP1, PHOSPHO2, PHOSPHO2-KLHL23, PID1, PIGF, PIKFYVE, PJVK, PKDCC, PKP4, PLA2R1, PLB1, PLCD4, PLCL1, PLEK, PLEKHA3, PLEKHB2, PLEKHH2, PLEKHM3, PLGLB1, PLGLB2, PMS1, PNKD, PNO1, PNPT1, POLE4, POLR1A, POLR1B, POLR2D, POMC, POTEE, POTEF, POTEI, POTEJ, POU3F3, PPIG, PPIL3, PPM1B, PPM1G, PPP1CB, PPP1R1C, PPP1R21, PPP1R7, PPP3R1, PPP4R3B, PRADC1, PREB, PREPL, PRKAG3, PRKCE, PRKD3, PRKRA, PRLH, PROC, PROKR1, PROM2, PRPF40A, PRR30, PRSS56, PSD4, PSMD1, PSMD14, PSME4, PTCD3, PTH2R, PTMA, PTPN18, PTPN4, PTPRN, PTRHD1, PUM2, PUS10, PXDN, QPCT, QTMAN, R3HDM1, RAB10, RAB11FIP5, RAB17, RAB1A, RAB3GAP1, RAB6C, RAB6D, RABL2A, RAD51AP2, RALB, RAMP1, RANBP2, RAPGEF4, RAPH1, RASGRP3, RBKS, RBM43, RBM44, RBM45, RBMS1, RDH14, REEP1, REG1A, REG1B, REG3A, REG3G, REL, RESP18, RETREG2, RETSAT, REV1, RFTN2, RFX8, RGPD1, RGPD2, RGPD3, RGPD4, RGPD5, RGPD6, RGPD8, RHBDD1, RHOB, RHOQ, RIF1, RMDN2, RMND5A, RNASEH1, RND3, RNF103, RNF103-CHMP3, RNF144A, RNF149, RNF181, RNF25, RNPEPL1, ROCK2, RPE, RPIA, RPL31, RPL37A, RPRM, RPS27A, RPS7, RRM2, RSAD2, RTKN, RTN4, RTP5, RUFY4, SAG, SANBR, SAP130, SATB2, SCG2, SCLY, SCN1A, SCN2A, SCN3A, SCN7A, SCN9A, SCRN3, SCTR, SDC1, SELENOI, SEMA4C, SEMA4F, SERPINE2, SERTAD2, SESTD1, SF3B1, SF3B6, SFT2D3, SFTPB, SFXN5, SGO2, SGPP2, SH2D6, SH3BP4, SH3RF3, SH3YL1, SIX2, SIX3, SLC11A1, SLC16A14, SLC19A3, SLC1A4, SLC20A1, SLC23A3, SLC25A12, SLC30A3, SLC30A6, SLC35F5, SLC35F6, SLC38A11, SLC39A10, SLC3A1, SLC40A1, SLC4A10, SLC4A1AP, SLC4A3, SLC4A5, SLC5A6, SLC5A7, SLC66A3, SLC67A2, SLC8A1, SLC9A2, SLC9A4, SMARCAL1, SMC6, SMPD4, SMYD1, SMYD5, SNED1, SNORC, SNRNP200, SNRNP27, SNRPG, SNTG2, SNX17, SOCS5, SOS1, SOWAHC, SOX11, SP100, SP110, SP140, SP140L, SP3, SP5, SP9, SPAG16, SPAST, SPATA3, SPATA31H1, SPATS2L, SPC25, SPDYA, SPEG, SPHKAP, SPMIP9, SPOPL, SPP2, SPR, SPRED2, SPTBN1, SRBD1, SRD5A2, SRSF7, SSB, ST3GAL5, ST6GAL2, STAM2, STAMBP, STARD7, STAT1, STAT4, STEAP3, STK11IP, STK16, STK17B, STK25, STK36, STK39, STON1, STON1-GTF2A1L, STPG4, STRADB, STRN, SUCLG1, SULT1C2, SULT1C3, SULT1C4, SULT6B1, SUMO1, SUPT7L, TACR1, TAF1B, TANC1, TANK, TBC1D8, TBR1, TCF23, TCF7L1, TDRD15, TEKT4, TET3, TEX261, TEX44, TFCP2L1, TFPI, TGFA, TGFBRAP1, TGOLN2, THADA, THAP4, THNSL2, THSD7B, THUMPD2, TIA1, TIGD1, TIMCC, TLK1, TLX2, TM4SF20, TMBIM1, TMEFF2, TMEM127, TMEM131, TMEM150A, TMEM163, TMEM169, TMEM17, TMEM177, TMEM178A, TMEM18, TMEM182, TMEM185B, TMEM198, TMEM214, TMEM237, TMEM247, TMEM37, TMEM87B, TMSB10, TNFAIP6, TNP1, TNS1, TOGARAM2, TP53I3, TPO, TPRKB, TRABD2A, TRAK2, TRAPPC12, TRIB2, TRIM43, TRIM43B, TRIM54, TRIP12, TRMT61B, TRPM8, TSGA10, TSLIG2, TSLIG3A, TSN, TSPYL6, TTC21B, TTC27, TTC31, TTC32, TTC7A, TTL, TTLL4, TTN, TUBA3D, TUBA3E, TUBA4A, TUBA4B, TWIST2, TXNDC9, TYW5, UBE2E3, UBE2F, UBR3, UBXN2A, UBXN4, UCN, UGGT1, UGP2, UGT1A1, UGT1A10, UGT1A3, UGT1A4, UGT1A5, UGT1A6, UGT1A7, UGT1A8, UGT1A9, UNC50, UNC80, UPP2, USP34, USP37, USP39, USP40, UXS1, VAMP5, VAMP8, VAX2, VIL1, VIT, VMA22, VPS54, VRK2, VSNL1, VWA3B, VWC2L, WBP1, WDCP, WDFY1, WDPCP, WDR12, WDR33, WDR35, WDR43, WDR54, WDR75, WDSUB1, WIPF1, WNT10A, WNT6, XDH, XIRP2, XPO1, XRCC5, YIPF4, YPEL5, YWHAQ, ZAP70, ZC3H15, ZC3H6, ZC3H8, ZDBF2, ZEB2, ZFAND2B, ZFP36L2, ZNF142, ZNF2, ZNF385B, ZNF512, ZNF513, ZNF514, ZNF638, ZNF804A, ZNG1B, ZRANB3, ZSWIM2

Column: DataSheet_4.csv--5q35_2
Genes (838): ABLIM3, ACOT12, ACSL6, ACTBL2, ADAM19, ADAMTS12, ADAMTS16, ADAMTS19, ADAMTS2, ADAMTS6, ADCY2, ADGRV1, ADRA1B, ADRB2, AFAP1L1, AFF4, AGGF1, AGXT2, AHRR, AK6, ALDH7A1, AMACR, ANKDD1B, ANKH, ANKHD1, ANKHD1-EIF4EBP3, ANKRA2, ANKRD31, ANKRD33B, ANKRD34B, ANKRD55, ANXA2R, ANXA6, AP3B1, AP3S1, APBB3, APC, ARAP3, ARB2A, ARHGAP26, ARHGEF28, ARHGEF37, ARL10, ARL14EPL, ARL15, ARRDC3, ARSB, ARSI, ARSK, ATG10, ATG12, ATOX1, ATP10B, ATP6V0E1, ATPSCKMT, B4GALT7, BASP1, BDP1, BHMT, BHMT2, BNIP1, BOD1, BRD8, BRD9, BRIX1, BTF3, BTNL3, BTNL8, BTNL9, C1QTNF2, C1QTNF3, C5orf15, C5orf22, C5orf24, C5orf34, C5orf46, C5orf47, C5orf52, C5orf58, C5orf63, C6, C7, C9, CAMK2A, CAMK4, CAMLG, CANX, CAPSL, CARD6, CARTPT, CAST, CATSPER3, CBY3, CCDC112, CCDC125, CCDC127, CCDC152, CCDC192, CCDC69, CCL28, CCNB1, CCNG1, CCNH, CCNI2, CCNJL, CCNO, CCT5, CD14, CD180, CD74, CDC20B, CDC23, CDC25C, CDC42SE2, CDH10, CDH12, CDH18, CDH6, CDH9, CDHR2, CDK7, CDKL3, CDO1, CDX1, CENPH, CENPK, CEP120, CEP72, CERT1, CETN3, CFAP90, CHD1, CHSY3, CKMT2, CLINT1, CLK4, CLPTM1L, CLTB, CMBL, CMYA5, CNOT6, CNOT8, COL23A1, COMMD10, COX7C, CPEB4, CPLANE1, CPLX2, CREBRF, CRHBP, CSF1R, CSF2, CSNK1A1, CSNK1G3, CTNNA1, CTNND2, CTXN3, CWC27, CXCL14, CXXC5, CYFIP2, CYSTM1, DAB2, DAP, DBN1, DCANP1, DCP2, DCTN4, DDX4, DDX41, DDX46, DELE1, DEPDC1B, DHFR, DHX29, DIAPH1, DIMT1, DMGDH, DMXL1, DNAH5, DNAJC18, DNAJC21, DND1, DOCK2, DOK3, DPYSL3, DRD1, DROSHA, DTWD2, DUSP1, EBF1, ECSCR, EDIL3, EFCAB9, EFNA5, EGFLAM, EGR1, EIF4E1B, EIF4EBP3, ELL2, ELOVL7, EMB, ENC1, EPB41L4A, ERAP1, ERAP2, ERBIN, ERCC8, ERGIC1, ESM1, ETF1, EXOC3, F12, F2R, F2RL1, F2RL2, FABP6, FAF2, FAM114A2, FAM13B, FAM151B, FAM153A, FAM169A, FAM170A, FAM174A, FAM193B, FAM53C, FAM81B, FASTKD3, FAT2, FAXDC2, FBLL1, FBN2, FBXL17, FBXL7, FBXO38, FBXO4, FBXW11, FCHO2, FCHSD1, FEM1C, FER, FGF1, FGF10, FGF18, FGFR4, FLT4, FNDC9, FNIP1, FOXD1, FOXI1, FST, FSTL4, FTMT, FYB1, G3BP1, GABRA1, GABRA6, GABRB2, GABRG2, GABRP, GALNT10, GAPT, GARIN3, GCNT4, GDF9, GDNF, GEMIN5, GFM2, GFPT2, GFRA3, GHR, GIN1, GLRA1, GLRX, GM2A, GMCL2, GNPDA1, GOLPH3, GPBP1, GPR150, GPR151, GPRIN1, GPX3, GPX8, GRAMD2B, GRIA1, GRK6, GRM6, GRPEL2, GRXCR2, GTF2H2, GTF2H2C, GTF2H2C_2, GZMA, GZMK, HAND1, HAPLN1, HARS1, HARS2, HAVCR1, HAVCR2, HBEGF, HCN1, HDAC3, HEXB, HIGD2A, HINT1, HK3, HMGCR, HMGCS1, HMGXB3, HMHB1, HMMR, HNRNPA0, HNRNPAB, HNRNPH1, HOMER1, HRH2, HSD17B4, HSPA4, HSPA9, HSPB3, HTR1A, HTR4, ICE1, IGIP, IK, IL12B, IL13, IL17B, IL3, IL31RA, IL4, IL5, IL6ST, IL7R, IL9, INSYN2B, IPO11, IQGAP2, IRF1, IRGM, IRX1, IRX2, IRX4, ISL1, ISOC1, ITGA1, ITGA2, ITK, JADE2, JAKMIP2, JMY, KCNIP1, KCNMB1, KCNN2, KCTD16, KDM3B, KGD4, KIAA0825, KIAA1191, KIF20A, KIF2A, KIF3A, KIF4B, KLHL3, LARP1, LARS1, LCP2, LEAP2, LECT2, LHFPL2, LIFR, LIX1, LMAN2, LMBRD2, LMNB1, LNPEP, LOX, LPCAT1, LRRC14B, LRRC70, LRRTM2, LSM11, LTC4S, LVRN, LYRM7, LYSMD3, MACIR, MACROH2A1, MAML1, MAN2A1, MAP1B, MAP3K1, MAPK9, MARVELD2, MAST4, MAT2B, MATR3, MBLAC2, MCC, MCCC2, MCIDAS, MCTP1, MED10, MED7, MEF2C, MEGF10, MEIKIN, MFAP3, MGAT1, MGAT4B, MIER3, MINAR2, MOCS2, MRNIP, MROH2B, MRPL22, MRPL36, MRPS27, MRPS30, MSH3, MSX2, MTMR12, MTREX, MTRR, MTX3, MXD3, MYO10, MYOT, MYOZ3, MZB1, N4BP3, NADK2, NAIP, NDFIP1, NDST1, NDUFA2, NDUFAF2, NDUFS4, NDUFS6, NEURL1B, NEUROG1, NHP2, NIM1K, NIPAL4, NIPBL, NKD2, NKX2-5, NLN, NME5, NMUR2, NNT, NOP16, NPM1, NPR3, NR2F1, NR3C1, NREP, NRG2, NSA2, NSD1, NSG2, NSUN2, NUDCD2, NUDT12, NUP155, OCLN, OR2V1, OR2V2, OR2Y1, OR4F16, OR4F29, OSMR, OTP, OTULIN, OTULINL, OXCT1, P4HA2, PAIP1, PAIP2, PAM, PANK3, PARP8, PCBD2, PCDH1, PCDH12, PCDHA1, PCDHA10, PCDHA11, PCDHA12, PCDHA13, PCDHA2, PCDHA3, PCDHA4, PCDHA5, PCDHA6, PCDHA7, PCDHA8, PCDHA9, PCDHAC1, PCDHAC2, PCDHB1, PCDHB10, PCDHB11, PCDHB12, PCDHB13, PCDHB14, PCDHB15, PCDHB16, PCDHB2, PCDHB3, PCDHB4, PCDHB5, PCDHB6, PCDHB7, PCDHB8, PCDHB9, PCDHGA1, PCDHGA10, PCDHGA11, PCDHGA12, PCDHGA2, PCDHGA3, PCDHGA4, PCDHGA5, PCDHGA6, PCDHGA7, PCDHGA8, PCDHGA9, PCDHGB1, PCDHGB2, PCDHGB3, PCDHGB4, PCDHGB5, PCDHGB6, PCDHGB7, PCDHGC3, PCDHGC4, PCDHGC5, PCSK1, PCYOX1L, PDCD6, PDE4D, PDE6A, PDE8B, PDGFRB, PDLIM4, PDLIM7, PDZD2, PELO, PFDN1, PFN3, PGGT1B, PHAX, PHYKPL, PIK3R1, PITX1, PJA2, PKD2L2, PLAC8L1, PLCXD3, PLEKHG4B, PLK2, PLPP1, POC5, POLK, POLR3G, POU4F3, POU5F2, PPARGC1B, PPIC, PPIP5K2, PPP1R2B, PPP2CA, PPP2R2B, PPWD1, PRDM6, PRDM9, PRELID1, PRELID2, PRKAA1, PRLR, PROB1, PROP1, PRR16, PRR7, PRRC1, PSD2, PTCD2, PTGER4, PTTG1, PURA, PWWP2A, RAB24, RAB3C, RACK1, RAD1, RAD17, RAD50, RAI14, RANBP17, RANBP3L, RAPGEF6, RARS1, RASA1, RASGEF1C, RASGRF2, RBM22, RBM27, REEP2, REEP5, RELL2, RETREG1, RFESD, RGMB, RGS14, RGS7BP, RHOBTB3, RICTOR, RIMOC1, RIOK2, RMND5B, RNF130, RNF14, RNF145, RNF180, RNF44, ROPN1L, RPL26L1, RPL37, RPS14, RPS23, RUFY1, RXFP3, S100Z, SAP30L, SAR1B, SCAMP1, SCGB3A1, SCGB3A2, SDHA, SEC24A, SELENOP, SEMA5A, SEMA6A, SERF1A, SERF1B, SERINC5, SETD9, SFXN1, SGCD, SGTB, SH3PXD2B, SH3RF2, SH3TC2, SHISAL2B, SHROOM1, SIL1, SIMC1, SKIC3, SKP1, SKP2, SLC12A2, SLC12A7, SLC1A3, SLC22A4, SLC22A5, SLC23A1, SLC25A2, SLC25A46, SLC25A48, SLC26A2, SLC27A6, SLC30A5, SLC34A1, SLC35A4, SLC36A1, SLC36A2, SLC36A3, SLC38A9, SLC45A2, SLC4A9, SLC6A18, SLC6A19, SLC6A3, SLC6A7, SLC9A3, SLCO4C1, SLCO6A1, SLF1, SLIT3, SLU7, SMAD5, SMIM15, SMIM23, SMIM3, SMN1, SMN2, SNCAIP, SNCB, SNX18, SNX2, SNX24, SOWAHA, SOX30, SPARC, SPATA24, SPATA9, SPDL1, SPEF2, SPINK1, SPINK13, SPINK14, SPINK5, SPINK6, SPINK7, SPINK9, SPMIP10, SPOCK1, SPRY4, SPZ1, SQSTM1, SRA1, SRD5A1, SREK1, SREK1IP1, SRFBP1, SRP19, SSBP2, ST8SIA4, STARD4, STC2, STING1, STK10, STK32A, SUB1, SV2C, SYNPO, TAF7, TAF9, TARS1, TAS2R1, TBC1D9B, TBCA, TCERG1, TCF7, TCOF1, TENM2, TENT2, TENT4A, TERT, TGFBI, THBS4, THG1L, THOC3, TICAM2, TIFAB, TIGD6, TIMD4, TLX3, TMCO6, TMED7, TMED7-TICAM2, TMED9, TMEM161B, TMEM167A, TMEM171, TMEM174, TMEM232, TMEM267, TNFAIP8, TNIP1, TNPO1, TPPP, TRAPPC13, TRIM23, TRIM36, TRIM41, TRIM52, TRIM7, TRIO, TRIP13, TRPC7, TSLP, TSPAN17, TSSK1B, TTC1, TTC23L, TTC33, TXNDC15, UBE2B, UBE2D2, UBE2QL1, UBLCP1, UBTD2, UGT3A1, UGT3A2, UIMC1, UNC5A, UQCRQ, UTP15, VCAN, VDAC1, WDR36, WDR41, WDR55, WDR70, WNT8A, WWC1, XRCC4, XTBD1, YIPF5, YTHDC2, ZBED3, ZBED8, ZBTB35, ZCCHC10, ZCCHC9, ZDHHC11, ZFP2, ZFP62, ZFR, ZFYVE16, ZMAT2, ZNF300, ZNF346, ZNF354A, ZNF354B, ZNF354C, ZNF366, ZNF454, ZNF474, ZNF608, ZNF622, ZNF879, ZSWIM6

Column: DataSheet_2.csv--14q13_2
Caption: 2A–C . The patients’ clinical characteristics of three subtypes were compared and shown in **Supplementary Table 2**  Clinicopathological features of different subtypes in ccRCC  Click here for additional data file
Genes (17): BAZ1A, BRMS1L, CFL2, FAM177A1, INSM2, MBIP, NFKBIA, NKX2-1, NKX2-8, PAX9, PPP2R3C, PRORP, PSMA6, RALGAPA1, SLC25A21, SNX6, SRP54

Column: DataSheet_2.csv--13q14_2
Genes (10): ARL11, CAB39L, CDADC1, CYSLTR2, FNDC3A, MLNR, PHF11, RCBTB1, SETDB2, SETDB2-PHF11

Column: DataSheet_2.csv--13q14_2_1
Genes (18): CBY2, COG3, CPB2, ERICH6B, ESD, GPALPP1, GTF2F2, HTR2A, KCTD4, LCP1, LRCH1, LRRC63, NUFIP1, RUBCNL, SIAH3, SLC25A30, TPT1, ZC3H13

Column: DataSheet_2.csv--13q13_3
Genes (7): CCDC169, CCDC169-SOHLH2, CCNA1, DCLK1, NBEA, SOHLH2, SPART

Column: DataSheet_2.csv--14q24_2
Genes (13): ADAM20, ADAM21, COX16, MAP3K9, MED6, PCNX1, RGS6, SIPA1L1, SLC8A3, SMOC1, SYNJ2BP, SYNJ2BP-COX16, TTC9

Column: DataSheet_2.csv--10p15_3
Genes (75): ACBD7, ADARB2, AKR1C1, AKR1C2, AKR1C3, AKR1C4, AKR1C8, AKR1E2, ANKRD16, ASB13, ATP5F1C, BEND7, C1QL3, CALML3, CALML5, CAMK1D, CCDC3, CDC123, CDNF, CELF2, DCLRE1C, DHTKD1, DIP2C, ECHDC3, FAM107B, FAM171A1, FBH1, FRMD4A, GATA3, GDI2, GTPBP4, HSPA14, IDI1, IDI2, IL15RA, IL2RA, ITGA8, ITIH2, ITIH5, KIN, KLF6, LARP4B, MCM10, MEIG1, MINDY3, NET1, NMT2, NUDT5, OLAH, OPTN, PFKFB3, PFKP, PHYH, PITRM1, PRKCQ, PROSER2, PRPF18, PTER, RBM17, RPP38, RSU1, SEC61A2, SEPHS1, SFMBT2, SUV39H2, TAF3, TASOR2, TUBAL3, TUBB8, UCMA, UCN3, UPF2, USP6NL, WDR37, ZMYND11

Column: DataSheet_2.csv--13q12_12
Genes (12): ATP12A, C1QTNF9, C1QTNF9B, CPAP, MIPEP, PABPC3, PARP4, RNF17, SACS, SGCG, SPATA13, TNFRSF19

Column: DataSheet_2.csv--1p36_21
Genes (347): A3GALT2, AADACL3, AADACL4, ACTL8, ADGRB2, AGMAT, AGTRAP, AHDC1, AK2, AKR7A2, AKR7A3, AKR7L, ALDH4A1, ALPL, ANGPTL7, ARHGEF10L, ARHGEF19, ARID1A, ASAP3, ATP13A2, ATP5IF1, AUNIP, AZIN2, BSDC1, C1QA, C1QB, C1QC, C1orf167, CA6, CAMK2N1, CAPZB, CASP9, CASZ1, CATSPER4, CCDC28B, CD164L2, CD52, CDA, CDC42, CELA2A, CELA2B, CELA3A, CELA3B, CENPS, CENPS-CORT, CEP85, CFAP107, CIROZ, CLCN6, CLCNKA, CLCNKB, CLIC4, CLSTN1, CNKSR1, CNR2, COL16A1, CORT, CPLANE2, CROCC, CRYBG2, CTNNBIP1, CTRC, DCDC2B, DDI2, DDOST, DFFA, DHDDS, DHRS3, DISP3, DNAJC16, DNAJC8, DRAXIN, E2F2, ECE1, EFHD2, EIF3I, EIF4G3, ELOA, EMC1, ENO1, EPB41, EPHA2, EPHA8, EPHB2, EXOSC10, EXTL1, EYA3, FABP3, FAM110D, FAM131C, FAM167B, FAM229A, FAM43B, FAM76A, FBLIM1, FBXO2, FBXO42, FBXO44, FBXO6, FCN3, FGR, FHAD1, FNDC5, FUCA1, GALE, GMEB1, GPATCH3, GPN2, GPR157, GPR3, GRHL3, H6PD, HCRTR1, HDAC1, HMGCL, HMGN2, HNRNPCL1, HNRNPCL2, HNRNPCL3, HNRNPCL4, HNRNPR, HP1BP3, HPCA, HSPB7, HSPG2, HTR1D, HTR6, ID3, IFFO2, IFI6, IFNLR1, IGSF21, IL22RA1, IQCC, KAZN, KDF1, KDM1A, KHDRBS1, KIAA2013, KIF17, KIF1B, KLHDC7A, KPNA6, LACTBL1, LAPTM5, LCK, LDLRAD2, LDLRAP1, LIN28A, LRRC38, LUZP1, LYPLA2, LZIC, MACO1, MAD2L2, MAN1C1, MAP3K6, MARCKSL1, MASP2, MATN1, MECR, MED18, MFAP2, MFN2, MICOS10, MICOS10-NBL1, MIIP, MRTO4, MTFR1L, MTHFR, MTOR, MUL1, MYOM3, NBL1, NBPF1, NBPF3, NCMAP, NECAP2, NHSL3, NIPAL3, NKAIN1, NMNAT1, NPPA, NPPB, NR0B2, NUDC, OPRD1, OTUD3, PADI1, PADI2, PADI3, PADI4, PADI6, PAFAH2, PAQR7, PAX7, PDIK1L, PDPN, PEF1, PEX14, PGD, PHACTR4, PHC2, PIGV, PIK3CD, PINK1, PITHD1, PLA2G2A, PLA2G2C, PLA2G2D, PLA2G2E, PLA2G2F, PLA2G5, PLEKHM2, PLOD1, PNRC2, PPP1R8, PRAMEF1, PRAMEF10, PRAMEF11, PRAMEF12, PRAMEF13, PRAMEF14, PRAMEF15, PRAMEF17, PRAMEF18, PRAMEF19, PRAMEF2, PRAMEF20, PRAMEF22, PRAMEF25, PRAMEF26, PRAMEF27, PRAMEF33, PRAMEF4, PRAMEF5, PRAMEF6, PRAMEF7, PRAMEF8, PRDM2, PTAFR, PTP4A2, PTPRU, PUM1, RAB42, RAP1GAP, RBBP4, RBP7, RCAN3, RCC1, RCC2, RHCE, RHD, RNF186, RNF19B, RPA2, RPL11, RPS6KA1, RSRP1, RUNX3, S100PBP, SDC3, SDHB, SELENON, SERINC2, SESN2, SFN, SH2D5, SH3BGRL3, SLC25A33, SLC25A34, SLC2A5, SLC2A7, SLC30A2, SLC66A1, SLC9A1, SMPDL3B, SNRNP40, SPATA21, SPEN, SPOCD1, SPSB1, SRARP, SRM, SRRM1, SRSF10, SRSF4, STMN1, STPG1, STX12, SYF2, SYNC, SYTL1, SZRD1, TAF12, TARDBP, TAS1R2, TCEA3, TENT5B, TEX46, THEMIS2, TINAGL1, TMCO4, TMEM200B, TMEM201, TMEM222, TMEM234, TMEM39B, TMEM50A, TMEM51, TMEM54, TMEM82, TNFRSF1B, TNFRSF8, TRIM62, TRIM63, TRNAU1AP, TRNP1, TSLIG1, TSSK3, TXLNA, UBE4B, UBIAD1, UBR4, UBXN10, UBXN11, UQCRHL, USP48, VPS13D, VWA5B1, WASF2, WDTC1, WNT4, XKR8, YARS1, YTHDF2, ZBTB17, ZBTB40, ZBTB8A, ZBTB8B, ZCCHC17, ZDHHC18, ZNF362, ZNF436, ZNF593, ZNF683, ZSCAN20

Column: DataSheet_2.csv--3p25_3
Genes (111): ANKRD28, ARL8B, ARPC4, ARPC4-TTLL3, ATG7, ATP2B2, BHLHE40, BRK1, BRPF1, BTD, CAMK1, CAND2, CAPN7, CAV3, CCDC174, CHCHD4, CHL1, CIDEC, CNTN4, CNTN6, COLQ, CPNE9, CRBN, CRELD1, DAZL, DPH3, EAF1, EDEM1, EFHB, EMC3, FAM194C, FANCD2, FANCD2OS, FBLN2, FGD5, GALNT15, GHRL, GRIP2, GRM7, HACL1, HDAC11, HRH1, IL17RC, IL17RE, IL5RA, IQSEC1, IRAK2, ITPR1, JAGN1, KAT2B, KCNH8, LHFPL4, LMCD1, LRRN1, LSM3, METTL6, MKRN2, MKRN2OS, MRPS25, MTMR14, NKIRAS1, NR1D2, NR2C2, NUP210, OGG1, OXNAD1, OXTR, PLCL2, PP2D1, PPARG, PRRT3, RAB5A, RAD18, RAF1, RBSN, RFTN1, RPL15, RPL32, RPUSD3, SATB1, SEC13, SETD5, SETMAR, SGO1, SH3BP5, SLC6A1, SLC6A11, SLC6A6, SRGAP3, SSUH2, SUMF1, SYN2, TADA3, TAMM41, TATDN2, TBC1D5, THRB, THUMPD3, TIMP4, TMEM40, TMEM43, TRNT1, TSEN2, TTLL3, UBE2E1, UBE2E2, VGLL4, VHL, WNT7A, XPC, ZNF385D

Column: DataSheet_2.csv--3p21_2
Genes (26): ABHD14A, ABHD14A-ACY1, ABHD14B, ACY1, ALAS1, DCAF1, DUSP7, GPR62, GRM2, IQCF1, IQCF2, IQCF3, IQCF5, IQCF6, MANF, PARP3, PCBP4, POC1A, PPM1M, RAD54L2, RBM15B, RPL29, RRP9, TEX264, TLR9, TWF2

Column: DataSheet_2.csv--4q32_1_1
Genes (5): ASIC5, CTSO, GLRB, PDGFC, TDO2

Column: DataSheet_2.csv--3p14_3
Genes (10): APPL1, ARF4, ARHGEF3, ASB14, DNAH12, HESX1, IL17RD, PDE12, SPATA12, TASOR

Column: DataSheet_2.csv--14q31_1
Genes (184): ABCD4, ACOT1, ACOT2, ACOT4, ACOT6, ACTN1, ACTR10, ACYP1, ADAM20, ADAM21, ADCK1, AHSA1, AKAP5, ALDH6A1, ALKBH1, ANGEL1, AP5M1, AREL1, ARG2, ARID4A, ARMH4, ATP6V1D, BATF, BBOF1, C14orf39, CCDC175, CCDC177, CCDC196, CCDC198, CDC50B, CEP128, CHURC1, CHURC1-FNTB, CIPC, COQ6, COX16, DAAM1, DACT1, DCAF4, DCAF5, DHRS7, DIO2, DLST, DNAL1, DPF3, EIF2B2, EIF2S1, ENTPD5, ERG28, ERH, ESR2, ESRRB, EXD2, EXOC5, FAM161B, FCF1, FLVCR2, FNTB, FOS, FUT8, GALNT16, GARIN2, GPATCH2L, GPHB5, GPHN, GPR135, GPX2, GSTZ1, GTF2A1, HEATR4, HIF1A, HSPA2, IFT43, IRF2BPL, ISCA2, ISM2, JDP2, JKAMP, KCNH5, KIAA0586, L3HYPDH, LIN52, LRRC74A, LRRC9, LTBP2, MAP3K9, MAX, MED6, MIDEAS, MLH3, MNAT1, MTHFD1, NAA30, NEK9, NGB, NOXRED1, NPC2, NRXN3, NUMB, OTX2, PALS1, PAPLN, PCNX1, PCNX4, PELI2, PGF, PIGH, PLEK2, PLEKHD1, PLEKHG3, PLEKHH1, PNMA1, POMT2, PPM1A, PPP1R36, PPP2R5E, PRKCH, PROX2, PSEN1, PSMA3, PTGR2, RAB15, RAD51B, RBM25, RDH11, RDH12, RGS6, RHOJ, RIOX1, RPS6KL1, RTN1, SAMD15, SEL1L, SGPP1, SIPA1L1, SIX1, SIX4, SIX6, SLC10A1, SLC35F4, SLC38A6, SLC39A9, SLC8A3, SLIRP, SMOC1, SNAPC1, SNW1, SPTB, SPTLC2, SRSF5, STON2, SUSD6, SYNDIG1L, SYNE2, SYNJ2BP, SYNJ2BP-COX16, SYT16, TGFB3, TIMM9, TMED10, TMED8, TMEM229B, TMEM260, TMEM63C, TOMM20L, TRMT5, TSHR, TTC9, TTLL5, VASH1, VIPAS39, VRTN, VSX2, VTI1B, WDR89, YLPM1, ZBTB1, ZBTB25, ZC2HC1C, ZDHHC22, ZFP36L1, ZFYVE1, ZFYVE26, ZNF410
